Paper: PMC3524039
Gene lists read by software from the paper's tables and supplementary files (Rummagene). Names were converted to human gene symbols, whatever the organism studied; row order is not kept.

Column: 1471-2407-12-468-S3.doc-0-Unnamed_0; 1471-2407-12-468-S2.doc-0-Unnamed_0
Caption: file 1: Table S1 is similar to the distributions reported previously (11). Of the **3**  Additional file 3Table S3. Selected inflammatory genes and their association with biliary stones and cancer in the Shanghai population  Click here for file
Genes (5): CXCL8 NFKBIL1 RNASEL TNF VEGFA
